Source: Rummagene, which extracts columns of genes from supplementary tables. Genes are given as human symbols even where the study used another organism, and not in the table's order.

Genes (12): ERCC4, BRIP1, FANCL, FANCE, FANCA, SLX4, FANCC, FANCG, FANCM, FANCI, FANCD2, FANCB
Column: 432_2023_Article_5236.nxml--Gene; 432_2023_Article_5236.nxml--Genes
Caption: association between the 11 FA genes identified in our cohort and BC risk (Table **3**)  Associations between pathogenic/likely pathogenic variants in Fanconi anemia (FA) genes and breast cancer risk in different clinical groupsFANCAFANCBFANCCFANCD2FANCEFANCGFANCIFANCLFANCMBRIP1SLX4ERCC4Total

Paper: PMC10590287
